Paper: PMC4358997
Source: Rummagene, which extracts columns of genes from supplementary tables. Genes are given as human symbols even where the study used another organism, and not in the table's order.

Column: pcbi.1004105.s016.tsv--gene
Caption: significant in our BRCA-only analysis and showed high differences in relative inclusion (S6 Fig., **S10**)  192 significant cryptic 3’SSs located 10–30 bp upstream of canonical 3’SSs and used more often in SF3B1 mutants from BRCA-only DEXSeq analysis.Location of 5’ splice sites and 3’SSs are one-based coordinates that denote the start and end of the intron. The columns COSMIC, TSgene, and ncg denote whether the gene is present in COSMIC, TSGene, or the Network of Cancer Genes respectively.(TSV)  Click here for additional data file
Genes (183): ACAA2, AKAP8L, ANKRD11, ARMC9, ATAD1, ATP5F1C, ATPAF1, BRF1, BRK1, C1D, CASD1, CBY1, CC2D1A, CCDC74A, CCT5, CDC27, CDK20, CEP135, CLEC3B, CLNS1A, COBLL1, CREB3L4, CUL4A, DDX42, DGCR2, DHX29, DLG1, DNAI4, DPH5, DYNC1I2, DYNC2I2, DZIP3, ECT2, EDEM2, ELP2, EML3, FAM234A, FAM234B, FANK1, FBXL19, FBXW5, FDPS, FIG4, FRMD6, GCC2, GCLC, GMPR2, GPS1, GPX1, GTF2I, GUK1, HADHA, HEBP2, HIGD1A, HIGD2A, HINT2, HIP1, HNRNPA2B1, HSPA4, HYI, IDUA, IFI35, IL17RC, INF2, ITFG1, KANSL3, KDM4A, KIAA0319L, KPNA6, KTN1, LIG3, LIMCH1, LRPPRC, MAN2A1, MAP3K7, MCM3AP, MGST1, MGST3, MICAL1, MRPS18C, MRPS30, MRPS9, MYO6, NDRG3, NET1, NF1, NFE2L2, NFYA, NHP2, NONO, NRSN2, NUP98, OAS1, ORAI2, OS9, OXA1L, P4HB, PAK1, PCNX3, PDHX, PDS5A, PDXDC1, PFDN5, PFN1, PLXNA3, PLXNB1, PLXND1, PPM1M, PPP2R3A, PPP2R5A, PPP6R3, PRICKLE3, PRPF38A, PTGR1, PTP4A2, RAB4A, RABGAP1, RGL2, RNF2, RNF38, RPL24, RPL27A, RPL4, RPL9, RPS10, RPS27A, RTF1, RWDD4, RXYLT1, SAFB2, SAP30BP, SEPSECS, SETD4, SF3A2, SF3B1, SH3D19, SHKBP1, SHROOM1, SLC27A3, SLC38A9, SLC3A2, SLC4A8, SMURF2, SRSF1, STIM1, STK24, SYVN1, TBC1D15, TESK1, TFRC, TIMM17B, TMEM179B, TNIP1, TOR1AIP2, TP53I11, TPP2, TPR, TPT1, TRIM3, TRIM37, TTC3, TTI1, TXN, TYMP, UBA1, UBR4, UBXN2A, ULK3, USP39, VEGFB, VPS51, VPS8, WASHC5, WDR90, YIF1A, YY1AP1, ZFAND5, ZFYVE27, ZMYM4, ZMYND10, ZNF135, ZNF548, ZNF91

Column: pcbi.1004105.s009.tsv--gene
Caption: cryptic 3’SSs were widely distributed (herein referred to as distal cryptic 3’SSs) (Fig. 1A, **S3 File**)  619 cryptic 3’SSs located 10–30 bp upstream of canonical 3’SSs from joint BRCA, CLL, and UM analysis.Location of 5’ splice sites and 3’SSs are one-based coordinates that denote the start and end of the intron. The columns COSMIC, TSgene, and ncg denote whether the gene is present in COSMIC, TSGene, or the Network of Cancer Genes respectively.(TSV)  Click here for additional data file
Genes (564): ABCC5, ABCF2, ACAA2, ACADSB, ACAP3, ACD, ACOX2, ACTR2, ADAM19, ADD1, AKAP10, AKAP8L, AMBRA1, ANKRA2, ANKRD13A, ANKRD17, ANKS3, ANKZF1, AP1AR, APOD, APP, AQR, ARAP1, ARFIP2, ARID4A, ARMC8, ARMC9, ASH2L, ASS1, ATAD1, ATP5F1C, ATP5MC2, ATP6V1A, ATP6V1G1, ATPAF1, ATPAF2, B4GALT7, BAIAP2L1, BAZ2A, BBS2, BCL6, BIRC6, BLTP2, BRF1, BRIX1, BRK1, BTK, BZW1, C1D, C1orf35, CANX, CAPN2, CASD1, CBY1, CC2D1A, CCDC125, CCDC32, CCDC66, CCDC69, CCDC74A, CCDC74B, CCDC88C, CCDC91, CCNT2, CCT2, CCT4, CCT5, CCT6A, CD164, CDC23, CDC27, CDK10, CDK2, CDK20, CDK8, CENATAC, CEP135, CHD7, CHTF8, CIAO1, CIB1, CKAP2, CLEC17A, CLEC3B, CLINT1, CLNS1A, COBLL1, COPS2, COQ4, COQ8B, CPSF1, CPSF6, CREB3L4, CRLF3, CRTAC1, CSNK1D, CSNK2A2, CTNNBL1, CTSO, CTU2, CUL1, CUL4A, CYP4X1, D2HGDH, DAP3, DCK, DDB1, DDIT3, DDX27, DDX42, DGCR2, DHRS4L2, DHX29, DHX35, DHX38, DIP2A, DLG1, DMXL1, DNAI4, DNAJC3, DOCK10, DOCK8, DPH5, DRC4, DUSP22, DUT, DYNC1I2, DYNC2I2, DYRK4, DZIP3, ECT2, EDEM2, EEF1A1, EEF1D, EFEMP2, EFTUD2, EIF1B, EIF2B2, EIF2B4, EIF3B, EIF3H, EIF4B, EIF5B, ELF1, ELOB, ELP2, EMC2, EML3, ENOPH1, EPCAM, EPG5, ERGIC3, ERP29, ESYT1, EVL, FADS3, FAM114A1, FAM234A, FAM234B, FANK1, FAR2, FARP2, FASN, FASTKD1, FBRS, FBXL19, FBXW5, FCER2, FCRL3, FCSK, FDPS, FHIP2B, FIG4, FKBP15, FRMD6, FTH1, FUBP1, FXYD5, FYRD1, GABPA, GALK2, GCC2, GCLC, GMPR2, GPR143, GPS1, GPX1, GRHPR, GRN, GSAP, GSTT1, GSTZ1, GTF2B, GTF2F2, GTF2I, GUK1, HACL1, HADHA, HDDC3, HEBP2, HECTD2, HELLS, HIGD1A, HIGD2A, HINT2, HIP1, HIP1R, HMCES, HNRNPA1, HNRNPA2B1, HNRNPK, HNRNPR, HSPA4, HTT, HVCN1, HYI, IARS1, IDUA, IFI35, IKZF5, IL17RC, IL6ST, INF2, INTS9, IPO9, ITFG1, ITSN2, KANSL3, KDM4A, KIAA0319L, KIF5B, KLC4, KLHDC1, KLHDC8B, KLHL20, KPNA1, KPNA6, KRABD1, KTN1, LARS1, LIG3, LIMCH1, LRPPRC, LTAP1, LYPLAL1, MAN2A1, MAP1S, MAP3K7, MBD4, MCM3AP, MECR, MED21, MED23, MED4, METTL22, METTL25B, MGST1, MGST3, MIA3, MICAL1, MICOS13, MINDY4, MITD1, MLH3, MMS19, MMUT, MNMIP1, MON2, MRPL3, MRPL40, MRPS18C, MRPS22, MRPS27, MRPS30, MRPS9, MTMR9, MTOR, MUL1, MYCBP, MYG1, MYL6, MYO6, NAGK, NAT10, NBPF1, NCOR1, NDRG3, NDST2, NDUFA6, NDUFB8, NDUFS6, NET1, NF1, NFE2L2, NFKB2, NFYA, NHP2, NINL, NKAIN1, NMRK2, NMT1, NOC2L, NOMO1, NONO, NOP14, NOP58, NPLOC4, NRDC, NRSN2, NUCB1, NUDCD2, NUDT21, NUDT3, NUP98, OAS1, ORAI2, OS9, OSBPL7, OXA1L, P4HB, PA2G4, PAK1, PCNP, PCNX3, PDCD4, PDHX, PDS5A, PDXDC1, PEX3, PFDN5, PFN1, PHC3, PHTF2, PIGN, PLK3, PLXNA3, PLXNB1, PLXND1, POLG, POLR3C, POM121C, PPHLN1, PPM1M, PPP2R3A, PPP2R5A, PPP3CB, PPP6R3, PRELID3A, PRICKLE3, PRKCI, PROSER1, PRPF38A, PRPF38B, PSMA7, PSMB1, PSMD7, PSMG1, PSPC1, PTGR1, PTP4A2, PTPN11, PTPRJ, PTTG1, PWP2, R3HCC1, RAB11FIP1, RAB11FIP3, RAB4A, RAB4B, RABGAP1, RABGGTA, RASA1, RDX, RECQL, RGL2, RIC1, RIGI, RIOK1, RMC1, RNF2, RNF20, RNF38, RPL12, RPL19, RPL21, RPL22, RPL24, RPL27A, RPL3, RPL37A, RPL4, RPL41, RPL8, RPL9, RPS10, RPS11, RPS27A, RPS6KA3, RSRC2, RTF1, RWDD4, RXYLT1, SAFB2, SAP30BP, SART3, SCAF1, SCFD1, SCLT1, SEC22B, SEC63, SEMA3C, SEMA4A, SENP1, SEPSECS, SEPTIN7, SERBP1, SETD4, SF3A2, SF3B1, SH3D19, SHKBP1, SHROOM1, SLC18B1, SLC27A3, SLC33A1, SLC35A3, SLC38A9, SLC3A2, SLC4A8, SLC5A6, SLC7A7, SMARCA5, SMARCD2, SMURF2, SNAPIN, SNRPD3, SNURF, SNW1, SNX25, SOAT1, SOCS4, SOS1, SP110, SPAG7, SPG21, SQOR, SRP9, SRSF1, SRSF7, ST13, STARD3, STIM1, STK17B, STK24, STK25, STK38, STK4, STN1, STRBP, SUPT16H, SUPV3L1, SWAP70, SYF2, SYVN1, TAF1A, TBC1D15, TBCA, TBCK, TBPL1, TCERG1, TCP11L1, TESK1, TFRC, TGS1, THADA, THUMPD1, TIGD6, TIGIT, TIMM17B, TMBIM4, TMCC2, TMEM14A, TMEM179B, TMEM208, TMEM214, TNIP1, TNPO3, TNRC6A, TNRC6B, TOR1AIP2, TP53I11, TPP2, TPR, TPT1, TRABD, TRAPPC14, TRAPPC6A, TRAPPC6B, TRIM3, TRIM37, TSPO, TTC24, TTC27, TTC3, TTI1, TUBGCP2, TUFT1, TXN, TYMP, TYW1, TYW1B, UBA1, UBA7, UBE2D3, UBE3B, UBR1, UBR4, UBR5, UBXN2A, UCKL1, ULK3, UNG, UPF3B, UQCC1, USP15, USP34, USP39, USP54, UTP14A, UTRN, VEGFB, VILL, VPS51, VPS8, WASHC4, WASHC5, WDFY4, WDR90, WWP2, YIF1A, YY1AP1, ZC3H7A, ZCCHC17, ZFAND5, ZFYVE26, ZFYVE27, ZMIZ2, ZMYM2, ZMYM4, ZMYND10, ZNF106, ZNF135, ZNF207, ZNF3, ZNF350, ZNF394, ZNF397, ZNF41, ZNF530, ZNF548, ZNF671, ZNF91, ZRANB1, ZWILCH

Column: pcbi.1004105.s018.tsv--Gene_name
Caption: These genes are not differentially expressed between the CLL SF3B1 mutant and wild-type samples (**S12 File**)  33 genes that are differentially expressed between SF3B1 mutant and wild-type CLL samples using DESeq2.(TSV)  Click here for additional data file
Genes (30): BBS2, BRD8, BTG1, CMSS1, COQ8A, DLEC1, EIF2B3, JUND, KLF2, KRT10, LIG3, NSMCE3, NSMCE4A, ODC1, PNRC1, PPP2R5A, PTGER4, RPL10, RPL21, RPLP2, RPS15, RPS29, SRRM5, TPP2, VRK2, ZNF235, ZNF284, ZNF429, ZNF511, ZNF718

Column: pcbi.1004105.s014.tsv--Gene_name
Caption: q < 10-28 among the 272 differentially expressed genes (DESeq2, BH-adjusted p < 0.1, **S8**)  272 genes that are differentially expressed between SF3B1 mutant and wild-type samples from joint analysis of CLL, BRCA, and UM using DESeq2.(TSV)  Click here for additional data file
Genes (235): ABCB7, ABCG1, ACD, ADCK2, AFDN, AGBL3, AKAP8L, ANKMY2, ANKRD13A, ANOS1, AP2M1, APH1A, ARHGEF37, ARID5A, ARIH1, ARMH3, ATL3, ATP5F1E, BBS2, BBS4, BEND7, BRD8, BTG1, C15orf61, C1QBP, C6orf132, C6orf62, CASP8, CATSPERG, CBS, CD164L2, CD81, CDK5R1, CDKN1B, CITED2, CMSS1, COQ2, COQ8A, COQ9, CRYZL1, CSNK1G2, CTU2, DHDDS, DHX35, DLEC1, DLG1, DLST, DUSP28, EAPP, EEF2, EIF2B3, EIF3J, EML3, FAM53B, FHDC1, FIG4, FOXO4, GATAD2A, GDF6, GLE1, GOSR2, HARS2, HAUS4, HDGF, HES2, HOXD8, HYI, IDH1, IDUA, IFFO2, INPPL1, IRS2, JMY, JUND, KCNIP3, KDM4A, KDM7A, KLF5, KRABD3, KRT10, LEPR, LIG3, LINS1, LIPH, LMTK2, LY6G5C, MAGI3, MAPK8IP1, MBD3, MID1IP1, MKNK1, MRPL9, MT-ND4L, MT1F, MT1X, MYC, NAP1L1, NBAS, NDUFAF5, NEU3, NFATC1, NIT2, NOP53, NPDC1, NSMCE3, NSMCE4A, NUDT3, ODC1, OGFOD3, PAAF1, PCDHB6, PDXP, PFKFB4, PHLPP1, PKN1, PLD6, PNRC1, PPME1, PPP2R5A, PPP3CB, PRSS23, PSME3IP1, PTDSS2, PTRHD1, QSOX2, RAB6A, RBBP8, RBM38, RBM4B, RNF145, RNPEPL1, RPL10, RPL18, RPL21, RPL23A, RPL26, RPL27, RPL27A, RPL32, RPL36, RPL36AL, RPL37, RPL37A, RPL39, RPL4, RPLP1, RPLP2, RPS10, RPS14, RPS15, RPS15A, RPS17, RPS20, RPS21, RPS24, RPS25, RPS27A, RPS29, RPS5, RPS8, RTF1, SAFB2, SCAMP4, SEC14L2, SIGIRR, SIK1, SKOR1, SLC16A11, SLC25A33, SNRPN, SNW1, SNX25, SOCS1, SPAG16, SRBD1, SRRM5, SS18L2, STK11IP, STK32C, SUPT4H1, SYF2, TAF10, TAF4B, TIGD6, TMEM201, TPP2, TPR, TPT1, TSC2, TTI1, TXLNA, UBE2E1, UBE2Q1, UQCC1, URI1, USF2, USP6NL, VN1R1, VRK2, WDR55, ZBTB10, ZDHHC18, ZFP62, ZFPM1, ZNF177, ZNF182, ZNF185, ZNF223, ZNF224, ZNF225, ZNF233, ZNF235, ZNF284, ZNF365, ZNF418, ZNF419, ZNF428, ZNF429, ZNF432, ZNF45, ZNF511, ZNF528, ZNF540, ZNF550, ZNF577, ZNF582, ZNF595, ZNF610, ZNF649, ZNF662, ZNF718, ZNF737, ZNF772, ZNF79, ZNF850

Column: pcbi.1004105.s012.tsv--gene
Caption: cryptic 3’SSs used significantly more often in the SF3B1 mutants from the CLL-only analysis (**S6**)  325 significant cryptic 3’SSs located 10–30 bp upstream of canonical 3’SSs and used more often in SF3B1 mutants from CLL-only DEXSeq analysis.Location of 5’ splice sites and 3’SSs are one-based coordinates that denote the start and end of the intron. The columns COSMIC, TSgene, and ncg denote whether the gene is present in COSMIC, TSGene, or the Network of Cancer Genes respectively.(TSV)  Click here for additional data file
Genes (292): ABTB1, ACAA2, ACD, ACSM3, ADAM19, AK9, ALOX5, ANKRA2, ANKRD12, ANKRD13A, ANKZF1, ARID4A, ARMC8, ATAD1, ATP5F1C, ATP5MC2, ATP5PD, ATP6V1A, ATP6V1G1, ATPAF2, BAZ2A, BLOC1S5, BLTP2, BPTF, BRIX1, BRK1, BSG, BTK, C1D, C1orf35, CAPN7, CBY1, CCDC32, CCDC66, CCDC69, CCDC88C, CCDC91, CENATAC, CEP135, CKAP2, CLEC17A, CLEC3B, CLINT1, CNPY2, COPS2, COQ4, COQ8B, CRLF3, CTNNBL1, CTU2, CUL1, CYLD, DDIT3, DDX27, DDX39B, DGCR2, DHRS4L2, DIP2A, DLG1, DMXL1, DNAJC3, DOCK10, DOCK8, DPH5, DRC4, DYNC1I2, DYNC2I2, DYRK4, EDEM2, EEF1A1, EEF1D, EFTUD2, EIF1B, EIF3H, EIF5B, ELF1, ELOB, ELP2, ENOPH1, ERP29, FARP2, FBXW5, FCER2, FCRL3, FDPS, FIG4, FUBP1, FXYD5, FYRD1, GABPA, GCC2, GPS1, GPX1, GSAP, GSTT1, GUK1, HACL1, HADHA, HDDC3, HECTD2, HELLS, HIF1A, HIGD1A, HIGD2A, HINT2, HLA-DQA1, HMCES, HNRNPA2B1, HNRNPK, HVCN1, HYCC2, HYI, IARS1, IKZF5, IPO9, IRF8, ITFG1, ITSN2, KANSL3, KIAA0319L, KIF5B, KLHL20, KPNA1, KTN1, LIME1, LSP1, MAN2A1, MAP3K7, MBD4, MCM3AP, MED23, METTL25B, MGST3, MICAL1, MMUT, MRPS18C, MYCBP, NAGK, NBPF1, NCKAP1L, NDRG3, NDST2, NDUFA6, NDUFB8, NFYA, NHP2, NONO, NOP58, NPM1, NRDC, NRSN2, NUCB1, NUP98, OAS1, ODF2, ORAI2, OXA1L, PA2G4, PATL2, PCNP, PDHX, PEX3, PFDN5, PFN1, PHC3, PHTF2, PLK3, PLXND1, POLR3C, PPM1M, PPP6R3, PRPF38A, PRPF38B, PSMA7, PSMB1, PSMD7, PSTPIP1, PTP4A2, PWP2, R3HCC1, RAB11FIP1, RAB4B, RABGGTA, RECQL, RGL2, RIOK1, RNF2, RNF38, RPL13A, RPL15, RPL24, RPL27A, RPL3, RPL37A, RPL4, RPL41, RPS10, RPS27A, RPS4X, RTF1, RWDD4, RXYLT1, SAFB2, SAP30BP, SART3, SCFD1, SCLT1, SEC63, SEMA4A, SEPSECS, SEPTIN7, SETD4, SF3B1, SHKBP1, SLC3A2, SLC7A7, SMURF2, SNAPIN, SNURF, SNW1, SOAT1, SP110, SPAG7, SRSF1, STIM1, STK4, STRBP, SUPT16H, SUPV3L1, SYF2, SYVN1, TBC1D15, TBPL1, TCERG1, TCP11L1, TGS1, THUMPD1, TIGD6, TIGIT, TIMM17B, TMBIM4, TMEM179B, TMEM214, TNIP1, TNPO3, TNRC6B, TOR1AIP2, TPP2, TPR, TPT1, TRAPPC6A, TRAPPC6B, TRIM37, TSPO, TTC24, TTC27, TTC3, TTI1, TUBGCP2, TXN, TYW1B, UBA1, UBA7, UBE2D3, UBR4, UBXN2A, UCKL1, ULK3, UPF3B, USP15, USP34, USP39, UTRN, VILL, VPS51, VPS8, WDFY4, WDR11, WWP2, YIF1A, ZC3H15, ZCCHC17, ZFYVE27, ZNF3, ZNF350, ZNF394, ZNF397, ZNF41, ZNF548, ZNF622, ZNF91, ZWILCH

Column: pcbi.1004105.s010.tsv--gene
Caption: the 498 distal cryptic 3’SSs were also used more highly in the SF3B1 mutants (**S4 File**)  417 distal cryptic 3’SSs used more often in SF3B1 mutants from joint BRCA, CLL, and UM analysis.Location of 5’ splice sites and 3’SSs are one-based coordinates that denote the start and end of the intron. The columns COSMIC, TSgene, and ncg denote whether the gene is present in COSMIC, TSGene, or the Network of Cancer Genes respectively.(TSV)  Click here for additional data file
Genes (330): AAGAB, ABCD3, ABHD1, ABHD12, ACAD10, ACBD4, ADHFE1, ADSL, AFF3, AKAP13, AKAP8L, AMDHD2, AMFR, AMT, ANKRD30B, ANKRD44, ANKS1B, ANXA7, AP2S1, API5, APOL2, ARHGAP1, ARHGAP25, ARMCX5, ARRDC1, ATIC, ATP5F1B, ATP5F1C, ATP5MC2, ATP5ME, ATRX, AZGP1, B2M, BACH2, BCAS4, BCS1L, BNIP3, BPIFB1, BRAT1, BRPF3, BSG, BTN2A1, C19orf25, C6orf89, CAPG, CAPZA1, CASS4, CCDC146, CCDC22, CCDC74A, CCDC88A, CCL28, CCR7, CD2BP2, CD40, CD58, CD72, CD81, CDK20, CDK5RAP1, CDKL1, CELF1, CEP290, CES4A, CHTF18, CHURC1-FNTB, CLASRP, CLK2, CNOT1, CNPY3, CNTRL, COG1, COMT, COQ4, COX19, CPSF1, CREBZF, CSE1L, CTDNEP1, CUL9, CYB5A, DDHD2, DDX5, DGUOK, DNAAF4, DNAJC19, DNMBP, DPCD, DRC8, DRG2, DUSP22, DYNC2LI1, DZANK1, EAPP, ECHDC2, EEF1AKMT2, EIF2AK4, EIF2S3, EIF4G3, ENO1, ENOX2, EPN1, ERGIC3, EXOC1, FAM13B, FAM168B, FBXO42, FBXW4, FCER2, FOXP1, GASK1A, GGA1, GGNBP2, GNPTG, GPR108, GSDMD, GSTK1, GSTM2, GTF3C2, HACD4, HDLBP, HIBCH, HIVEP3, HLA-DQB1, HSH2D, HSPBP1, HTT, HYI, IDS, IFI30, IGFLR1, INPPL1, IPO7, IQCK, IQGAP3, ISG20, ITFG2, ITPR2, JMJD7, KANSL3, KBTBD2, KDELR1, KDM5B, KHDRBS2, KIFC2, KMT2E, KRT15, LAMB2, LDB1, LDLRAD4, LHPP, LONP2, LSM4, MAP4, MAPK1, MAPK12, MBTPS2, MCM3AP, MDH1, MDM4, MECP2, MED12, MED4, METTL26, METTL3, MICAL1, MINDY1, MINK1, MKRN1, MLPH, MMS19, MTPN, NACC2, NAT9, NBAS, NCSTN, NDUFAF6, NDUFB1, NIBAN3, NKTR, NPDC1, NR4A2, NUCB2, NUP88, PA2G4, PABIR2, PCBP2, PGR, PHF3, PI4K2B, PI4KB, PIAS3, PIGG, PILRB, PLEKHG3, PNKP, PNN, POLE4, PPIH, PPP2R5A, PPP4R3B, PRPF38B, PRPF6, PRRC2A, PSMD1, PSME3IP1, PTPRCAP, PTTG1, PWP2, PYGL, RAD50, RALGDS, RASA2, RBM18, RBM4, RBM41, RERG, RETREG2, REXO2, RMC1, RNF31, RNPEPL1, RPAP2, RPL31, RPL39, RPLP0, RPS13, RPS15A, RPS19, RPS19BP1, RPS3A, RSL1D1, SARAF, SDHA, SEPTIN8, SF3A2, SGSM2, SHISA5, SLC23A2, SLC25A1, SLC25A13, SLC25A53, SLC26A6, SLC2A10, SLC2A11, SLC2A6, SLC35H1, SLC36A4, SLTM, SNRPC, SNU13, SNX29, SNX8, SPATA2, SPATA24, SPG7, SRP19, SRP72, SSRP1, STEAP2, STEAP3, STX10, SUN1, SUSD4, SYK, TAF1C, TAF1D, TAF2, TBC1D20, TCIRG1, TEX35, TFF3, TFG, THTPA, TJAP1, TLCD5, TM9SF4, TMA7, TMEM138, TMEM14B, TMEM267, TMEM59, TMEM62, TMEM63A, TP53BP1, TPD52L1, TPP2, TRA2B, TRAF3IP3, TRAM1, TRIM38, TRIP12, TRMO, TRMT13, TSNAX, TTLL3, TTLL7, TUBGCP2, TYW3, UBA1, UBA7, UBAP2L, UBXN11, UPF3A, UQCC1, UQCRC1, UROD, USP15, USP19, VAMP1, VPS36, WDR26, WDR53, WDR70, WRAP73, YIF1A, ZBTB11, ZC3H11A, ZDHHC11B, ZFR, ZFYVE19, ZFYVE27, ZHX2, ZNF107, ZNF124, ZNF428, ZNF512, ZNF585A, ZNF671, ZNF860
